Paper: PMC12294481
Source: Rummagene, which extracts columns of genes from supplementary tables. Genes are given as human symbols even where the study used another organism, and not in the table's order.

Column: ijms-26-06651.nxml-Table_2-Unnamed_0
Genes (5): CLEC12A CORO7-PAM16 GDF10 GJB2 PAQR5

Column: ijms-26-06651.nxml-Table_3-Unnamed_0
Genes (27): ADAMTS16 ALDH1A2 AMTN APOD C1orf226 CFI CLEC12A CNTN3 CYP4F11 F13A1 GDNF GJB2 GLB1L3 GPR88 HEG1 ITGB2 KIF5A MMP13 OPRK1 PAQR5 PKDCC RGS1 SCG5 TBX4 TIPE2 TWIST1 WNT7B
